Paper: PMC11021642
Source: Rummagene, which extracts columns of genes from supplementary tables. Genes are given as human symbols even where the study used another organism, and not in the table's order.

Column: fcell-12-1378680.nxml-TABLE_1-Ensembl_gene_ID
Genes (8): MFSD6, ABHD14B, RXRA, TMEM233, ERO1A, FBLN1, MRPL23, PAX8

Column: fcell-12-1378680.nxml-TABLE_1-HGCN_symbol; Table1.DOCX-1-Gene
Genes (9): MRPL23, TMEM233, FBLN1, ERO1A, PAX8, ABHD14B, RXRA, TYW1B, MFSD6

Column: fcell-12-1378680.nxml-TABLE_2-HGCN_symbol
Genes (5): MFSD6, TYW1B, ABHD14B, RXRA, FBLN1

Column: fcell-12-1378680.nxml-TABLE_3-Gene_symbol
Genes (19): FBLN1, ZNF597, SF3A3, NR2E1, TIMP2, SOCS3, AKR1D1, PLEC, WNK2, KRABD3, SEMA6B, ELANE, CST3, EBF3, CPLX1, PCDH17, WDR70, CTSD, SLC30A8
